Paper: PMC3887067
Source: Rummagene, which extracts columns of genes from supplementary tables. Genes are given as human symbols even where the study used another organism, and not in the table's order.

Column: pone.0085427.s001.xls-Table_S1-Table_S1_Primers_used_for_RT-PCR
Caption: U/ìl (Invitrogen) with random hexamers. The gene-specific primers are summarized in Table S1 in **File S1**  Supporting Tables. Table S1 The primer sequences used for RT-PCR. Table S2 List of mRNAs whose abundance increased by Pin1 siRNA knockdown. Table S3 List of mRNAs whose abundance decreased by Pin1 siRNA knockdown. Table S4 ARE containing mRNAs stabilized by Pin1 siRNA knockdown. Table S5 ARE containing mRNAs destabilized by Pin1 siRNA knockdown. Table S6 Change in mRNA abundance for several genes measured by qRT-PCR. Table S7 Change in mRNA abundance for histone mRNAs measured by microarray and qRT-PCR.(XLS)  Click here for additional data file
Genes (24): AKNA CA9 CALB2 CBX1 CCN1 CDC42EP2 CDH5 CPA4 EGR1 ENO2 FOS GAPDH H1-1 H2AC4 H3C2 H4C8 IL11 IL6 INHBE JUN NEDD9 PIN1 RDM1 RNASE4

Column: pone.0085427.s001.xls-Table_S2-Unnamed_0
Genes (177): ABHD5 ACTA2 ADRB2 AJAP1 ANKRD46 ANXA1 ANXA3 ANXA8L1 AP1M2 ATF5 ATP6V0A1 BIRC3 BRWD3 BTG2 CALB2 CAPN2 CAVIN1 CCDC120 CCN1 CCN2 CDC42EP2 CDH5 CDKN1A CEMIP2 CGN CHAC2 CITED2 CMTM3 COL12A1 COL7A1 COX7B CPA4 CPNE8 CRISPLD2 CRYBA2 CYP51A1 DAAM1 DAPK1 DHX34 DMBT1 DNLZ DOCK5 DOK7 DPH3 DUSP1 EDN1 EGR1 EHD1 ELAPOR1 ELOA ELOVL6 EMP1 ENTPD7 EPHA2 ETV5 FAM111A FAS FLVCR2 FOS FOSB FOSL1 GADD45A GAGE8 GDAP1 GLS GNG11 GPRC5A GTPBP8 H4C8 HIC2 HSPA1A IFIH1 IL11 IL18 IL6 IL6R IRAK2 IRF1 ITGA1 ITGA2 JRK JUN KCNQ2 KIRREL1 KPNA5 LAMP3 LANCL2 LHX4 MANEAL MPP7 MRPL1 MYL6 MYLIP NABP1 NACC2 NEDD9 NEK6 NEXN NFKBIE NKX3-1 NMT2 NOL9 NOTCH1 NPAS2 NUAK2 P3H2 PAPPA PARD6A PGBD2 PGBD3 PGM2L1 PHLDA1 PHLDA2 PHLDA3 PILRB PLAGL2 PLCB4 PLCL2 POLR1G POLR2L PPP1R15A PRKAA2 PRKAG2 PSG4 PSME3 PTGES PTHLH PTPN21 RAB32 RAMAC RASL11A RGL1 RGS2 RIDA RNF213 RPP40 RPS7 SEC11C SERPINB8 SERPINE1 SERPINE2 SLC2A6 SLC30A1 SLC35G2 SNRPG SOX13 SP100 SP110 SPRED2 STX3 STXBP5 STXBP6 SUSD2 TAF13 TENT5B TGFBI TM7SF2 TNFAIP3 TNFRSF12A TNNC1 TPCN2 TPRG1L TRIML2 TSPAN10 TSPAN14 TUBB2A UBASH3B UFD1 UHMK1 UPP1 VGF WNT3A ZFP36L1 ZFYVE16 ZNF165 ZNF79 ZSWIM4

Column: pone.0085427.s001.xls-Table_S3-Unnamed_0
Genes (345): A4GALT ABCB6 ABCB8 ABCC1 ABHD14B ACADS ACY1 ADPRHL1 ADRA2C AKNA ALDH3A1 ALPI ANG ANKRD37 ANKZF1 AP3M2 APOBEC3B APP ARF5 ARHGEF12 ARL13B ARSG ASMTL ASNS ASS1 ATG9A ATP6V1C1 ATP6V1E2 AUH AXIN2 BCKDHA BHLHE40 BNIP3 BOLA1 BRD1 BTG1 C1QL4 C1RL CAMTA2 CBX1 CBX7 CCDC28B CCNG2 CCPG1 CDC42BPB CDC50A CDK5RAP3 CDYL2 CEBPB CEBPG CEP112 CEP72 CHAC1 CHAF1B CHMP1B CHRD CHRNA9 CHRNB1 CHRND CHST14 CKAP4 CKB CLCNKA CLDN7 CMIP CMTM8 CNOT8 COL15A1 COPG1 CORO7 CPD CRAT CRYL1 CSDC2 CSPG5 CTH CTSF CTSV CYB561A3 D2HGDH DBP DDIT3 DDIT4 DDX41 DES DHRS3 DHTKD1 DHX40 DNAAF5 DNAJC12 DNM2 DPYSL4 DSG2 DUSP9 DUT ECEL1 EEF2K EHHADH EID2 EIF4EBP1 ELAVL1 EME1 ENO2 ENO3 EPB41L1 ESYT2 FA2H FAM110D FAM117B FAM149A FAM234A FBLN7 FCGRT FEN1 FOLR1 FRAT1 FSTL3 FYN FZD4 G2E3 GAA GATA3 GBE1 GDPD5 GHDC GLB1L GMIP GORASP1 GPD1L GPT GPT2 GRK6 GSE1 GTPBP2 H1-0 H1-10 HAGHL HBE1 HDAC8 HEXB HEY1 HIBADH HMGCL HNF4A HNRNPA0 HPS3 HSD11B1L HSD17B8 HSPA5 IDH2 IFI27L1 IFITM1 IFITM3 IGFBP3 IGSF8 IL17RC IMPA2 IMPDH2 INHBE INSIG2 ITPR1 IVNS1ABP JARID2 JDP2 KAZALD1 KCTD13 KDM4D KIAA0232 KIDINS220 KLHL28 LAMB2 LANCL1 LETMD1 LGALS12 LGSN LHPP LNPK LPCAT4 LRFN4 LRP11 LRRC23 MACROD1 MAGEF1 MAN2B1 MAPDA MCM2 MCM5 METAP1 METRN METTL27 MLLT11 MND1 MPI MRC2 MSH5 MSLN MSN MST1R MSX1 MTMR11 MXD3 MXD4 NAGLU NDFIP1 NDRG1 NDUFV1 NEDD4L NFE2 NFE2L1 NOTUM NUDT2 NUPR1 OLFML2A OSGEPL1 OSGIN2 P4HTM PAAF1 PAICS PARP16 PCK2 PCOLCE PDGFRB PFKFB4 PGGHG PGLS PHYKPL PIEZO1 PIN1 PKD1 PKP3 PLCXD1 PLOD2 PLPP6 PNPLA1 POLD4 POLL PORCN POU2F1 PPP1R2 PPP2R5B PRELID2 PRICKLE3 PRNP PRPH PRR4 PRR7 PRSS23 PTP4A1 PTP4A3 PURA PWWP2B RAB26 RAB31 RAD23A RDM1 RECQL4 REEP4 REEP5 RHBDD2 RHBDL1 RNASE4 RNF135 RNF150 RNF166 RNF26 RNPEPL1 RPL13A RPRD1A SAMD11 SBNO2 SCAPER SCARA5 SCARB1 SCNN1A SDSL SEC62 SELENOO SEMA3B SERINC2 SFI1 SFT2D3 SFXN3 SGSM3 SIAH2 SIX2 SLC33A2 SLC37A4 SLC3A2 SLC66A3 SLC6A8 SLC71A2 SLC9A8 SLC9D1 SMOC1 SNTA1 SPAG4 SPIRE1 SRGN SSBP3 ST13 STAT3 STC1 STC2 STIM1 STYXL1 TBCD TBL1XR1 TBL3 TCF19 TDRKH TK2 TKFC TLE6 TMEM129 TMEM18 TMEM45A TMT1A TNFAIP2 TNFRSF1A TPCN1 TRAK2 TSC22D3 TSHZ2 TTC7A UBALD2 UCN ULBP1 UNG USH1C UST VAV3 VPS26B VTA1 WDR24 WNT5A YPEL3 ZBTB5 ZCCHC24 ZDHHC24 ZFP90 ZFP91 ZMIZ1 ZNF630 ZNF775 ZP3

Column: pone.0085427.s001.xls-Table_S4-Table_S4_AU-Rich_Element_Containing_mRNAs_Stabilized_By_Pin1_siRNA
Genes (32): ANXA1 BIRC3 CEMIP2 COL12A1 CYP51A1 DOCK5 DUSP1 EPHA2 FOS GLS HIC2 IFIH1 IL11 IL6 JRK KIRREL1 MPP7 NMT2 NOTCH1 P3H2 PGBD2 PGM2L1 PLAGL2 PPP1R15A PRKAG2 PTHLH RGL1 RGS2 SLC30A1 TNFAIP3 TNFRSF12A ZFP36L1

Column: pone.0085427.s001.xls-Table_S5-Table_S5_AU-Rich_Element_Containing_mRNAs_Destabilized_By_Pin1_siRNA
Genes (42): ACADS ANG AP3M2 APOBEC3B ARHGEF12 ARL13B ARSG AUH BCKDHA BNIP3 CBX7 CDC50A CTH DBP DDIT3 ELAVL1 ENO2 FZD4 G2E3 GATA3 GPT GTPBP2 HEY1 INSIG2 JARID2 KIDINS220 LGALS12 LRP11 PLCXD1 PLOD2 PTP4A1 RDM1 SAMD11 SPIRE1 ST13 TDRKH TK2 UNG USH1C UST WNT5A ZP3
